Source: Rummagene, which extracts columns of genes from supplementary tables. Genes are given as human symbols even where the study used another organism, and not in the table's order.

Genes (37): ACACA AKT1 CALM3 CBL EIF4EBP1 FASN FBP1 GYS1 IRS1 IRS2 PDE3B PHKA1 PHKG1 PIK3R1 PIK3R2 PPP1CA PPP1CB PPP1CC PPP1R3B PPP1R3C PRKAA2 PRKAB2 PRKACA PRKACB PRKAG2 PRKAR1B PRKAR2A PRKAR2B PRKCZ PYGL RAPGEF1 RHOQ RPS6KB2 SOCS2 SOCS3 SOCS4 SOS2
Column: pone.0161202.s002.xlsx-MDA_Enrichment-Unnamed_14
Caption: Table. All results obtained for GO:BP terms and KEGG pathway analysis are listed in **S2 Table**  Enriched KEGG pathways and Gene Ontology Biological Processes (GO:BP) terms identified via DAVID in the MDA-MB-231 and T47D RNA-sequencing comparisons (wild-type vs. SH-4-54-resistant clones).(XLSX)  Click here for additional data file

Genes (62): ACTG1 ARHGEF12 ARPC2 ARPC4 ARPC5 ARPC5L BCAR1 CHRM3 CSK EGF EGFR EZR FGD1 FGF13 FGF5 FGFR3 FGFR4 FN1 GNA12 GNA13 GSN IQGAP1 IQGAP3 ITGA10 ITGA2 ITGA6 ITGAV ITGB1 ITGB2 ITGB3 ITGB4 LIMK1 MYH9 MYL12A MYL12B MYL5 MYL9 PDGFA PDGFD PFN1 PIK3R1 PIK3R2 PIP4K2A PIP5K1A PIP5K1B PIP5K1C PPP1CA PPP1CB PPP1CC RAC1 RAC3 RDX RHOA ROCK1 ROCK2 RRAS SCIN SOS2 SSH1 TIAM1 TMSB4X WASF1
Column: pone.0161202.s002.xlsx-MDA_Enrichment-Unnamed_17

Genes (96): AKT1 APPL1 ARNT ARNT2 AXIN1 BIRC2 BIRC3 BIRC5 BMP4 BRCA2 CBL CCDC6 CCND1 CCNE2 CDKN1A CDKN1B CKS1B CTNNB1 CUL2 CYCS DAPK3 E2F2 E2F3 EGF EGFR EPAS1 FADD FAS FGF13 FGF5 FGFR3 FH FN1 FOS FZD1 FZD2 FZD5 FZD8 GLI3 GSTP1 HIF1A ITGA2 ITGA6 ITGAV ITGB1 JAK1 JUP LAMA1 LAMA3 LAMA4 LAMB1 LAMB2 LAMB3 LAMC1 LEF1 MET MLH1 MMP1 MSH2 MSH6 MYC NCOA4 PDGFA PGF PIAS2 PIAS3 PIK3R1 PIK3R2 PPARD PPARG PRKCA PRKCG PTGS2 RAC1 RAC3 RALA RALBP1 RASSF5 RHOA SHH SKP2 SMAD3 SOS2 STK36 SUFU TGFA TGFB2 TGFBR2 TPM3 TRAF1 TRAF5 VEGFC VHL WNT5B WNT7B WNT9A
Column: pone.0161202.s002.xlsx-MDA_Enrichment-Unnamed_20

Genes (38): ARHGEF12 CXCR4 EFNA1 EFNB2 EPHA4 EPHA7 GNAI2 GNAI3 ITGB1 LIMK1 MET NFATC1 NFATC4 NRP1 NTN4 PLXNA1 PLXNA2 PLXNC1 RAC1 RAC3 RASA1 RHOA ROBO1 ROBO3 ROCK1 ROCK2 SEMA3B SEMA3C SEMA3D SEMA3E SEMA3F SEMA4C SEMA4F SEMA6B SEMA6C SEMA7A SLIT1 SRGAP2
Column: pone.0161202.s002.xlsx-MDA_Enrichment-Unnamed_23

Genes (60): ACTG1 AKT1 ARHGAP5 BCAR1 BIRC2 BIRC3 CAPN2 CAV2 CCND1 CCND2 COL5A1 COL6A1 COL6A2 COL6A3 CTNNB1 EGF EGFR FN1 ITGA10 ITGA2 ITGA6 ITGAV ITGB1 ITGB3 ITGB4 KDR LAMA1 LAMA3 LAMA4 LAMB1 LAMB2 LAMB3 LAMC1 MET MYL12A MYL12B MYL5 MYL9 PDGFA PDGFD PGF PIK3R1 PIK3R2 PIP5K1C PPP1CA PPP1CB PPP1CC PRKCA PRKCG RAC1 RAC3 RAP1A RAPGEF1 RHOA ROCK1 ROCK2 SOS2 THBS1 TNC VEGFC
Column: pone.0161202.s002.xlsx-MDA_Enrichment-Unnamed_26

Genes (26): COL5A1 COL6A1 COL6A2 COL6A3 FN1 HMMR HSPG2 ITGA10 ITGA2 ITGA6 ITGAV ITGB1 ITGB3 ITGB4 LAMA1 LAMA3 LAMA4 LAMB1 LAMB2 LAMB3 LAMC1 SDC1 SDC2 SDC3 THBS1 TNC
Column: pone.0161202.s002.xlsx-MDA_Enrichment-Unnamed_29

Genes (27): ACVR2B AMH BMP4 E2F4 FST ID1 ID2 ID3 ID4 INHBA INHBB LEFTY1 LTBP1 MYC NOG RHOA ROCK1 ROCK2 RPS6KB2 SMAD3 SMAD6 SMAD7 SMURF2 TFDP1 TGFB2 TGFBR2 THBS1
Column: pone.0161202.s002.xlsx-MDA_Enrichment-Unnamed_32

Genes (18): ACTG1 ARHGEF2 ARPC2 ARPC4 ARPC5 ARPC5L CLDN1 CTNNB1 EZR ITGB1 PRKCA RHOA ROCK1 ROCK2 TLR4 TLR5 TUBB6 YWHAQ
Column: pone.0161202.s002.xlsx-MDA_Enrichment-Unnamed_35

Genes (17): ALDH18A1 ALDH1B1 ALDH3A2 ASL ASS1 CKB GAMT GLUD1 GOT1 GOT2 LAP3 NAGS OAT ODC1 P4HA2 P4HA3 SAT1
Column: pone.0161202.s002.xlsx-MDA_Enrichment-Unnamed_38

Genes (27): AKT1 APPL1 AXIN1 BIRC5 CCND1 CTNNB1 CYCS EGFR FOS FZD1 FZD2 FZD5 FZD8 LEF1 MET MLH1 MSH2 MSH6 MYC PIK3R1 PIK3R2 RAC1 RAC3 SMAD3 SOS2 TGFB2 TGFBR2
Column: pone.0161202.s002.xlsx-MDA_Enrichment-Unnamed_41

Genes (28): AKT1 BIRC2 BIRC3 CAPN2 CYCS DFFA DFFB ENDOD1 FADD FAS IL1B IL1R1 IRAK1 IRAK2 MAP3K14 MYD88 NGF PIK3R1 PIK3R2 PRKACA PRKACB PRKAR1B PRKAR2A PRKAR2B TNFRSF10A TNFRSF10C TNFRSF10D TNFSF10
Column: pone.0161202.s002.xlsx-MDA_Enrichment-Unnamed_44

Genes (38): AP1M1 AP1M2 AP1S1 AP1S3 AP4E1 ASAH1 ATP6V0A1 ATP6V0A2 ATP6V0D2 CD63 CLTB CTNS CTSB CTSC CTSD CTSF CTSK CTSS CTSZ DNASE2 FUCA1 GALC GLB1 GNS GUSB HGSNAT IDUA LAMP2 LAMP3 LAPTM4A LAPTM5 MAN2B1 MANBA NAGA NAPSA SLC17A5 SMPD1 TPP1
Column: pone.0161202.s002.xlsx-MDA_Enrichment-Unnamed_47

Genes (14): CCND1 CDKN1A DAPK3 E2F2 E2F3 EGF EGFR FGFR3 MMP1 MYC PGF RPS6KA5 THBS1 VEGFC
Column: pone.0161202.s002.xlsx-MDA_Enrichment-Unnamed_50

Genes (23): CCNB3 CCND1 CCND2 CCNE2 CCNG2 CD82 CDKN1A COP1 CYCS EI24 FAS GADD45A IGFBP3 MDM4 PERP PMAIP1 RCHY1 RRM2 SFN SHISA5 STEAP3 THBS1 TP53I3
Column: pone.0161202.s002.xlsx-MDA_Enrichment-Unnamed_53

Genes (16): ALG11 ALG2 ALG5 ALG6 ALG9 B4GALT1 B4GALT2 DAD1 DPAGT1 MAN1C1 MGAT2 MGAT4A MGAT5 MGAT5B MOGS STT3A
Column: pone.0161202.s002.xlsx-MDA_Enrichment-Unnamed_56

Genes (18): G6PD GCLC GGCT GGT7 GPX1 GPX7 GSR GSTK1 GSTM3 GSTM4 GSTO1 GSTP1 IDH1 LAP3 MGST3 ODC1 PGD RRM2
Column: pone.0161202.s002.xlsx-MDA_Enrichment-Unnamed_59

Genes (31): AKT1 BIRC2 BIRC3 CCND1 CCNE2 CDKN1B CKS1B CYCS E2F2 E2F3 FN1 ITGA2 ITGA6 ITGAV ITGB1 LAMA1 LAMA3 LAMA4 LAMB1 LAMB2 LAMB3 LAMC1 MYC PIAS2 PIAS3 PIK3R1 PIK3R2 PTGS2 SKP2 TRAF1 TRAF5
Column: pone.0161202.s002.xlsx-MDA_Enrichment-Unnamed_62

Genes (36): RPL12 RPL13 RPL14 RPL15 RPL18A RPL21 RPL22L1 RPL23 RPL28 RPL29 RPL31 RPL34 RPL35 RPL36AL RPL37 RPL37A RPL38 RPL39 RPL5 RPL7A RPL8 RPLP0 RPS12 RPS2 RPS21 RPS24 RPS25 RPS26 RPS27 RPS27A RPS28 RPS3 RPS7 RPS8 RPSA UBA52
Column: pone.0161202.s002.xlsx-MDA_Enrichment-Unnamed_65

Genes (11): DERA FBP1 G6PD H6PD PFKP PGD PGLS PGM2 PRPS2 RPIA TKT
Column: pone.0161202.s002.xlsx-MDA_Enrichment-Unnamed_68

Genes (11): MLH1 MSH2 MSH6 PCNA PMS2 POLD2 RFC2 RFC3 RFC5 RPA2 RPA3
Column: pone.0161202.s002.xlsx-MDA_Enrichment-Unnamed_71

Genes (11): B3GALT6 B3GAT2 B3GAT3 CHPF CHST12 CHST14 CHST7 CHSY3 CSGALNACT1 CSGALNACT2 XYLT2
Column: pone.0161202.s002.xlsx-MDA_Enrichment-Unnamed_74

Genes (19): CDKN1A COL4A6 FZD4 FZD6 FZD9 ITGA6 JUN KITLG LEF1 MAPK10 MYC PRKCA RAC2 RET SKP2 SMAD3 TCF7L1 WNT10B WNT8B
Column: pone.0161202.s002.xlsx-T47D_Enrichment-KEGG_Pathway_Gene_Details

Genes (16): CACNG4 DAXX DUSP1 DUSP10 DUSP3 DUSP9 IL1R1 JUN MAPK10 MYC PLA2G3 PRKACB PRKCA PRKX RAC2 RASGRP2
Column: pone.0161202.s002.xlsx-T47D_Enrichment-Unnamed_17

Genes (7): CD47 COL4A6 COL5A1 ITGA6 ITGB6 SDC2 THBS1
Column: pone.0161202.s002.xlsx-T47D_Enrichment-Unnamed_20

Genes (7): FYN GAB2 MAPK10 PLA2G3 PRKCA RAC2 VAV3
Column: pone.0161202.s002.xlsx-T47D_Enrichment-Unnamed_23

Genes (8): E2F4 ID1 ID3 ID4 MYC SMAD3 TFDP1 THBS1
Column: pone.0161202.s002.xlsx-T47D_Enrichment-Unnamed_26

Genes (12): ABLIM3 CXCL12 EFNA4 EPHA4 FYN NTN1 RAC2 ROBO2 SEMA3B SEMA6B UNC5A UNC5B
Column: pone.0161202.s002.xlsx-T47D_Enrichment-Unnamed_29

Genes (8): CACNG4 DSC2 DSG2 GJA1 ITGA6 ITGB6 LEF1 TCF7L1
Column: pone.0161202.s002.xlsx-T47D_Enrichment-Unnamed_32

Genes (16): DKK1 FZD4 FZD6 FZD9 JUN LEF1 MAPK10 MYC PRKACB PRKCA PRKX RAC2 SMAD3 TCF7L1 WNT10B WNT8B
Column: pone.0161202.s002.xlsx-T47D_Enrichment-Unnamed_35

Genes (6): ATP6V0A1 ATP6V1B2 ATP6V1G1 PRKACB PRKCA PRKX
Column: pone.0161202.s002.xlsx-T47D_Enrichment-Unnamed_38

Genes (11): FZD4 FZD6 FZD9 KITLG LEF1 PRKACB PRKCA PRKX TCF7L1 WNT10B WNT8B
Column: pone.0161202.s002.xlsx-T47D_Enrichment-Unnamed_41

Genes (5): ABCA10 ABCA12 ABCC3 ABCC5 ABCG1
Column: pone.0161202.s002.xlsx-T47D_Enrichment-Unnamed_44

Genes (10): FZD4 FZD6 FZD9 JUN LEF1 MAPK10 MYC RAC2 SMAD3 TCF7L1
Column: pone.0161202.s002.xlsx-T47D_Enrichment-Unnamed_47

Genes (10): RPL12 RPL13 RPL22L1 RPL29 RPL34 RPS11 RPS17 RPS21 RPS26 RPS5
Column: pone.0161202.s002.xlsx-T47D_Enrichment-Unnamed_50

Genes (7): FZD4 FZD6 FZD9 LEF1 TCF7L1 WNT10B WNT8B
Column: pone.0161202.s002.xlsx-T47D_Enrichment-Unnamed_53

Genes (5): FYN HSPA5 NOTCH1 PRKACB PRKX
Column: pone.0161202.s002.xlsx-T47D_Enrichment-Unnamed_62

Genes (658): ABAT ABCA10 ABCA12 ABCC3 ABCC5 ABCG1 ABLIM3 ACAD10 ACADM ACER1 ACOX2 ADAMTS15 ADAMTSL3 ADAMTSL4 ADM ADM2 ADRA2A AFAP1 AGR3 AKAP12 AKR7A3 ALCAM ALDH1L2 ANGPT1 ANKMY2 ANO1 ANO5 AOC1 APOD APOL6 AREG ARID5A ARL4D ARMCX1 ARMCX3 ARSG ARSJ ASH1L ASNS ASPNAT ATP11A ATP13A4 ATP5F1D ATP6V0A1 ATP6V1B2 ATP6V1G1 AZGP1 B2M B3GNT3 B4GALT1 BANK1 BCAN BCAR3 BCHE BET1 BFSP2 BHLHE40 BIK BIN1 BNIP3L BRIP1 BRSK2 BSN C14orf132 C18orf21 C1QTNF6 C2orf72 C5orf58 CA12 CAB39L CACNG4 CALCR CAMKK1 CAP2 CBX1 CCDC110 CCDC160 CCDC40 CCL28 CCNO CD22 CD24 CD47 CD74 CDKL5 CDKN1A CEACAM21 CEBPG CFAP221 CFAP300 CHAC1 CHRM1 CIAO1 CILP2 CITED2 CLDN1 CLGN CLIC3 CLIC4 CLPSL2 CNTFR COL16A1 COL27A1 COL4A6 COL5A1 COPRS CORO1A COX7B2 CPEB4 CPQ CRABP2 CRMP1 CSAG1 CSF1 CTSD CTU1 CUEDC1 CXCL12 CYP1A1 CYP4V2 CYP4X1 DAXX DBNDD1 DEGS1 DEPTOR DHX40 DISP3 DKK1 DLX3 DNAJC5B DNAJC6 DNMT3B DSC2 DSG2 DTX4 DUOX1 DUSP1 DUSP10 DUSP3 DUSP9 DYNLL2 DYNLRB2 E2F4 EBPL EFNA4 EHF EIF3I EIF3K EIF6 ELK3 ELOF1 ELOVL2 ELP2 EMB ENPP4 ENPP5 EPB41L4B EPHA4 EREG ERN1 ESD ESRP2 ETV5 EXOSC4 EYA2 EYA3 FAM107B FAM149A FAM185A FAM89A FARSA FBXO32 FERMT1 FHL2 FHL3 FIBCD1 FKBP10 FNBP1L FOXR2 FREM2 FRMD3 FUCA1 FUNDC1 FYB2 FYN FZD4 FZD6 FZD9 GAB2 GABRA3 GABRB3 GAL GALNT1 GALNT12 GALNT7 GAS6 GASK1B GATM GDF15 GFPT1 GFRA1 GHRH GJA1 GLI4 GNA13 GNG11 GNL3 GOLM1 GPC6 GPM6B GPNMB GPR137C GPR141 GPRC5C GRAMD2B GREM2 GRK3 GRTP1 GSTM3 GTSF1 HCAR1 HCFC2 HDAC10 HECTD2 HEG1 HERPUD1 HEY2 HLA-DQB1 HMGA1 HMGCS2 HMOX1 HOXB3 HOXC12 HS6ST3 HSD11B1L HSPA5 HSPB8 HYAL1 IBTK ID1 ID3 ID4 IDH1 IFI6 IFITM2 IFRD1 IFT25 IFT70A IGFBP4 IGFBP6 IGSF9 IKBIP IL1R1 IL32 INO80C INPP5E INPP5J INSYN1 INTS6 IQSEC1 IRF2BP1 IRX2 ISG15 ITGA6 ITGB6 ITPA IVL JPH2 JRKL JUN KCNF1 KCNH2 KCNH7 KCNJ2 KCNK15 KCNMA1 KCNQ4 KCNS3 KCTD6 KIF12 KIFAP3 KITLG KLF6 KLHDC7B KLHL11 KLK10 KRCC1 KRT13 KYNU LACC1 LAMP3 LANCL1 LASP1 LCN2 LCP1 LDHB LDLRAD1 LDLRAD4 LEF1 LHFPL6 LIN28A LITAF LMO4 LONRF2 LPCAT4 LRP4 LRRC69 LYAR LYPD3 LYPLA2 MAGEA1 MAGEA10 MAGEA12 MAGEA3 MAGEA6 MAN1C1 MAN2A1 MAOB MAP1A MAP6D1 MAPK10 MARCKSL1 MARVELD1 MBTPS2 MCHR1 MCIDAS MDGA1 MDGA2 MDK MEX3A MFSD2A MIA2 MISP MKRN3 MKX MMD MMP16 MORN2 MPP7 MPPED2 MRPL28 MRPS21 MRPS31 MT-CYB MX1 MYC MYCBPAP MYH14 MYO19 MYO1B MZT2A N4BP2 NAP1L2 NAT14 NAXD NBR1 NCALD NDN NEK7 NES NFE2L1 NHERF1 NIBAN1 NLGN1 NMB NME4 NOC2L NOP2 NOP56 NOP58 NOTCH1 NPM2 NQO1 NR2F1 NR5A2 NRARP NSMF NT5DC4 NTN1 NUCB2 NUDT18 NUPR1 NXPH3 OASL OAT OGDHL OLFM2 OLFML2A OLFML3 OR8G5 P2RX2 P4HA3 PADI2 PAGE2 PALLD PCMTD1 PCP4 PCTP PDE9A PDHB PDIA2 PDIA5 PDZK1 PEMT PEX11A PGLYRP2 PHF11 PHLDA1 PHYH PIP PITPNM1 PITPNM2 PLA2G3 PLA2R1 PLCH1 PLCXD2 PLEKHS1 PLK2 PNMA1 PODXL POF1B POLR1D POLR3D POMP PON3 PPFIA4 PPP1R14B PPP1R1B PPP1R1C PPP1R35 PREX1 PRKACB PRKCA PRKX PROCR PRR15 PSAT1 PSG9 PTPDC1 PTPRJ PTPRS PXK RAB39A RAB39B RAC2 RACK1 RANBP6 RASA3 RASD2 RASGRP2 RASL11A RBBP8 RCAN1 RCOR2 REEP3 REM2 RET REXO1 RIMS1 RIMS4 RND3 RNF122 RNF125 RNF128 RNF144B RNF145 RNF208 RNF44 ROBO2 RPL12 RPL13 RPL22L1 RPL29 RPL34 RPRD1A RPS11 RPS17 RPS21 RPS26 RPS5 RRAGD RUNDC1 RUNX2 RUVBL2 SASH1 SBK1 SCML1 SCOC SCPEP1 SCUBE2 SCYL2 SDC2 SDCBP SEC22B SEC24D SEL1L SELENOM SELENOP SEMA3B SEMA6B SERPINA1 SERPINA4 SERPINF1 SERPING1 SERPINH1 SH3BGR SH3BGRL2 SHMT1 SHOC2 SIAH2 SIRPA SIX2 SKAP1 SKAP2 SKI SKP2 SLC10A3 SLC22A23 SLC25A18 SLC25A24 SLC30A1 SLC35B3 SLC39A4 SLC39A6 SLC44A5 SLC4A3 SLC5A5 SLC66A3 SLC6A11 SLC7A11 SLC7A5 SLFN5 SLITRK5 SMAD3 SMARCA1 SNAPC4 SNCG SNPH SNX18 SOD3 SOHLH2 SOWAHC SOX9 SPAG9 SPATA2 SPINK13 SPINK5 SSR2 SSX1 ST3GAL1 ST6GALNAC5 ST8SIA1 STC2 STEAP1 STEAP2 STK38 STMN3 STMND1 STOM STS STXBP6 SUCO SURF6 SUSD4 SUSD5 SUZ12 SYT13 SYT8 TAF1C TAF6L TAF9B TANC2 TCEA1 TCEAL9 TCF7L1 TENM3 TFDP1 TFF3 TFR2 TGFBI THAP4 THBS1 TICAM1 TIPARP TMEM108 TMEM201 TMEM263 TMEM40 TMEM92 TMPRSS3 TMTC4 TNFRSF11A TNFRSF18 TNFRSF21 TNFSF10 TNNI2 TNNT2 TOB1 TPGS2 TRIB3 TRIM2 TRIM38 TRIM55 TRIM6 TRPC6 TSC22D3 TSKU TSPAN13 TSPAN33 TSPAN5 TSPYL2 TTC9 TUB TUBD1 TUBG2 TUBGCP3 UAP1L1 UBAC1 UBAC2 UBE2M UBL7 UBTD2 UCKL1 UFL1 UGCG UGT3A2 UNC5A UNC5B UPK3B USE1 UTP14A VAT1 VAV3 VCX3A VCX3B VDR VPS29 VTCN1 VWA5A WDR31 WDR54 WDR72 WHR1 WNT10B WNT8B XAGE2 ZBTB45 ZBTB7C ZCWPW2 ZNF24 ZNF488 ZNF558 ZNF581 ZNF598 ZNF618 ZNF696 ZNF707 ZSCAN30
Column: pone.0161202.s001.xlsx-T47D_RNA-seq-Unnamed_2
Caption: 752 DEGs were identified in the T47D wild-type versus T47D STAT3/5 inhibitor-resistant clone comparison (**S1 Table**)  List of all DEGs identified in the MDA-MB-231 and T47D RNA-sequencing comparisons (wild-type vs. SH-4-54-resistant clones).(XLSX)  Click here for additional data file

Paper: PMC4981357
